Paper: PMC7450930
Gene lists read by software from the paper's tables and supplementary files (Rummagene). Names were converted to human gene symbols, whatever the organism studied; row order is not kept.

Column: 13040_2020_Article_224.nxml--Target
Caption: analysis according to relevant parameters of each target. The network displayed 1515 edges and 17**2**  The main targets of Xiaochaihu decoction in the treatment of NAFLDPTGS2ESR1NOS2PPARGPRSS1ADRB2GSK3BRXRANCOA1ACHE
Genes (10): ESR1, PTGS2, GSK3B, ADRB2, NCOA1, NOS2, RXRA, ACHE, PRSS1, PPARG
